Source: Rummagene, which extracts columns of genes from supplementary tables. Genes are given as human symbols even where the study used another organism, and not in the table's order.

Genes (78): ACE, ADAM17, ALOX5, ANGPT1, ANXA5, APOE, BAX, BCL2, BCL2L1, CALCA, CASP1, CASP3, CAV1, CCL2, CCL5, CDH5, CFLAR, COL18A1, CX3CL1, EDN1, EDNRA, ENG, F2R, F3, FAS, FASLG, FGF1, FGF2, FLT1, FN1, HIF1A, HMOX1, ICAM1, IL11, IL1B, IL3, IL6, IL7, ITGA5, ITGAV, ITGB1, ITGB3, KDR, KIT, MMP1, MMP2, MMP9, NOS3, NPPB, NPR1, OCLN, PDGFRA, PECAM1, PF4, PGF, PLAT, PLAU, PROCR, PTGIS, PTGS2, PTK2, SELE, SELL, SELPLG, SERPINE1, SOD1, SPHK1, TEK, TFPI, TGFB1, THBD, THBS1, TIMP1, TNFSF10, TYMP, VCAM1, VEGFA, VWF
Column: Table_2.docx-0-Unnamed_0
Caption: their expression in the different experimental settings in comparison with controls is provided in **Supplementary Table 2**  Click here for additional data file

Genes (89): ACE, ACTB, ADAM17, AGT, AGTR1, ALOX5, ANGPT1, ANXA5, APOE, B2M, BAX, BCL2, BCL2L1, CALCA, CASP1, CASP3, CAV1, CCL2, CCL5, CDH5, CFLAR, COL18A1, CX3CL1, EDN1, EDN2, EDNRA, ENG, F2R, F3, FAS, FASLG, FGF1, FGF2, FLT1, FN1, GAPDH, HIF1A, HMOX1, HPRT1, ICAM1, IL11, IL1B, IL3, IL6, IL7, ITGA5, ITGAV, ITGB1, ITGB3, KDR, KIT, KLK3, MMP1, MMP2, MMP9, NOS3, NPPB, NPR1, OCLN, PDGFRA, PECAM1, PF4, PGF, PLAT, PLAU, PLG, PROCR, PTGIS, PTGS2, PTK2, RPLP0, SELE, SELL, SELPLG, SERPINE1, SOD1, SPHK1, TEK, TFPI, TGFB1, THBD, THBS1, TIMP1, TNF, TNFSF10, TYMP, VCAM1, VEGFA, VWF
Column: Table_1.docx-0-Symbol
Caption: PCR Array (PAH 015Z, Qiagen), including primers for 84 tests and five housekeeping genes (**Supplementary Table 1**)  Click here for additional data file

Paper: PMC7744778
